Source: Rummagene, which extracts columns of genes from supplementary tables. Genes are given as human symbols even where the study used another organism, and not in the table's order.

Genes (11): ARID1A, APC, TP53, TTN, KRAS, FBXW7, KMT2C, BRAF, SMAD4, PIK3CA, KMT2D
Column: v1.xml-Table_1-Gene

Genes (20): CCNE1, ARAF, AKT2, BRCA2, ALK, ATRX, ATR, BTK, AKT3, AXL, CCND2, CDK12, BRAF, ATM, ARID1A, AKT1, BRCA1, CCND1, CCND3, BAP1
Column: kjco-26411-Supplementary-Fig-1.pdf-0-Gene

Genes (20): CSF1R, DDR2, ERBIN, CHEK1, CREBBP, CDK4, EGFR, EZH2, ERBB2, ERBB4, ESR1, FBXW7, CDK6, FANCI, CDK2, ERBB3, CHEK2, CTNNB1, CDKN1B, ERCC2
Column: kjco-26411-Supplementary-Fig-1.pdf-0-Gene_1

Genes (20): FOXL2, H3-3A, H3C2, PLAAT2, FGF19, FGFR2, FGFR4, FGFR3, IDH2, JAK2, FGF3, FGFR1, GATA2, FLT3, IDH1, HNF1A, GNAQ, IGF1R, JAK1, GNAS
Column: kjco-26411-Supplementary-Fig-1.pdf-0-Gene_2

Genes (20): MSH2, KIT, MAX, MLH1, JAK3, MAP2K4, MAPK10, MAGOH, MDM4, KDR, KRAS, MTOR, MYCL, MAP2K2, MDM2, MYC, MED12L, MSH6, MAP2K1, MRE11
Column: kjco-26411-Supplementary-Fig-1.pdf-0-Gene_3

Genes (20): NOTCH3, NBN, PIK3R1, NTRK1, NTRK2, NFE2L2, NOTCH2, PIK3CA, NOTCH1, PALB2, PDGFRB, MYCN, NTRK3, PIK3CB, NF1, PMS2, NF2, MYD88, PDGFRA, NRAS
Column: kjco-26411-Supplementary-Fig-1.pdf-0-Gene_4

Genes (20): ROS1, RAF1, RAC1, SETD2, RET, RICTOR, PTEN, SF3B1, RB1, POLE, RHOA, RAD51, RNF43, PTCH1, PTPN11, RAD50, RAD51C, PPARG, PPP2R1A, RHEB
Column: kjco-26411-Supplementary-Fig-1.pdf-0-Gene_5

Genes (12): TSC2, SMARCA4, SPOP, SMO, SMAD4, TSC1, STAT3, TP53, SRC, SMARCB1, TERT, STK11
Column: kjco-26411-Supplementary-Fig-1.pdf-0-Gene_6

Paper: PMC13555262
